Paper: PMC7756534
Source: Rummagene, which extracts columns of genes from supplementary tables. Genes are given as human symbols even where the study used another organism, and not in the table's order.

Column: kjpp-25-1-15.nxml--Gene
Caption: synthesis was performed in Cosmo GENETECH (Seoul, Korea) and further used in the experiment (**Table 1**)  Primer sequencesRAB27AMLPHMYO5AMITFTYRTYRP1PAR-2GAPDH
Genes (7): TYRP1, MITF, GAPDH, MYO5A, RAB27A, MLPH, TYR
